Paper: PMC4104530
Source: Rummagene, which extracts columns of genes from supplementary tables. Genes are given as human symbols even where the study used another organism, and not in the table's order.

Column: v1.xml-Table_1-Gene_symbol
Genes (37): MTDH, LSM14A, DIDO1, RNF31, ACIN1, DBN1, CRTC3, ARHGEF18, NCK1, RAF1, ANXA2, DNM1L, RANBP2, BUD13, GORASP2, AHNAK, KHDRBS1, DOCK11, FKBP15, WIPF1, NUP88, ARHGEF7, RAPGEF6, PAK2, TBC1D5, MAP4, PAG1, EVL, SH3BP1, DBNL, NUCLEOLIN, KIF2A, REPS1, PNN, PPIG, TBC1D10B, CCAR2
